Paper: PMC12721125 (part 156 of 164)
Source: Rummagene, which extracts columns of genes from supplementary tables. Genes are given as human symbols even where the study used another organism, and not in the table's order.

Column: peerj-13-20467-s006.xlsx-c5_go_v2023_2_Hs_symbols-Unnamed_1451
Genes (57): TEKT1, VAV2, SLC2A8, SUV39H1, TNNI2, RPF2, SIK3, STK40, UBAP1, SGSM3, SERPINF1, SRY, TRIM72, ZC3H12A, SNX3, ZNF16, SNAI2, SLU7, STX4, RC3H1, ZMYND8, ZNF570, TXK, ZNF10, SPEN, UCHL1, SMARCAD1, SAA1, WNT5B, UMODL1, USO1, TRAF3IP2, ZNRF1, YAP1, VPS13C, STAP1, SHISA8, TUBB4B, PNPO, TNFSF18, SAXO1, TGFBR1, TESK1, RAB15, TESPA1, ZSCAN5A, RAMP2, TESC, TFG, VEGFB, RTP4, SMO, TIMM17A, TMC8, TREM2, SESN3, SLC66A1

Column: peerj-13-20467-s006.xlsx-c5_go_v2023_2_Hs_symbols-Unnamed_1452
Genes (57): VAV3, WNT6, UHRF1, SNX4, SMARCA1, TEKT2, SUV39H2, STKLD1, SH2B1, ZSCAN5B, SPG11, STX8, SMYD3, TGFBR2, UMPS, ZNF10, TFAP2B, RRP1, ZNF174, VEGFC, RAB17, ZC3HC1, SCAMP5, ZNRF2, TUBB6, TESK2, YEATS2, TRIAP1, RC3H2, UBB, USP17L2, SLC30A10, TYK2, RAPGEF2, TNFSF4, ZNF571, SESN1, SAP130, ZNF12, TRAF5, SS18, TNNI3, TRIM9, SETD9, TMCO1, VPS35, TIMM17B, TFIP11, SMARCB1, POFUT1, SHISA9, TFAP2A, SNCA, STAR, SLC6A2, SIRT1, S100A12

Column: peerj-13-20467-s006.xlsx-c5_go_v2023_2_Hs_symbols-Unnamed_1453
Genes (56): SPINK5, TGFBR3, TFR2, RRP1B, TFRC, SMARCC1, SMARCA2, SLC7A11, SUZ12, SLC34A1, STXBP1, STRADA, TRAF6, TUBB8, POFUT2, WNT7A, TF, UNC13B, TNFSF9, TEKT3, SS18L1, SIRT3, ZNF175, ZDHHC12, TYRO3, ZSCAN5C, SIAH3, SAP30, STARD13, TRIM2, ZNF572, VCP, VPS72, TMED1, TFAP2B, ZNF124, TRIP12, VEGFD, UNC119, UBE2D3, SH3GLB1, TNNT1, SNX6, SNAI1, RAB18, RAPSN, SESN2, RCC1L, YJEFN3, TIMM21, SNX13, SEZ6, SCAP, S100A14, ZNF100, USP19

Column: peerj-13-20467-s006.xlsx-c5_go_v2023_2_Hs_symbols-Unnamed_1454
Genes (55): SCARA5, TRIP4, TMED10, URI1, SORCS2, RCHY1, SIRT6, SPINT1, PON1, SHB, TRIM24, TRAPPC4, SLC34A2, STARD3, TNNT3, SLC8A1, STXBP3, UNC5C, SNRNP70, SAP30L, TUBB8B, STRADB, VSIG4, ZNF202, WNT7B, SIDT2, UBE2G2, ST3GAL4, TFE3, USP6NL, VGF, S100A7, YTHDF2, TNIP1, TFRC, SMARCC2, ZBTB35, ZNF573, SYNCRIP, VEGFA, TEKT4, SMARCA4, TIMM22, TGFBR3L, RARA, ZNF101, RAB19, TYROBP, RRP8, SESN3, ZFYVE28, TFAP4, TGFB1, SEZ6L, SNX25

Column: peerj-13-20467-s006.xlsx-c5_go_v2023_2_Hs_symbols-Unnamed_1455
Genes (55): SKI, VIPAS39, TGFB1, STYK1, UBASH3A, S100A8, SIK1, TRDMT1, RD3, TFRC, SNW1, TMED2, ZNF107, SETD7, SMARCA5, SLC38A9, STXBP4, UPF3A, SLC8A2, TGFBR3, TEKT5, YWHAH, TNN, SHCBP1L, WNT8A, VTN, VIP, TUBD1, RARB, ZGPAT, SNX5, TRPC4AP, SPOCK1, ZNF133, ZSCAN9, SYT11, SASH1, USP17L2, SCARF1, ST8SIA2, ZNF207, UBE2I, TNR, ZNF574, STARD7, RRS1, TRIM32, SEZ6L2, SMARCD1, UXS1, RAB1A, TIMM23, THBD, PON3, SORCS3

Column: peerj-13-20467-s006.xlsx-c5_go_v2023_2_Hs_symbols-Unnamed_1456
Genes (55): TMED3, TSG101, TGFBRAP1, RAB1B, WNT8B, SFPQ, RSF1, SATB2, STING1, RARG, TPBG, VAMP2, STAP1, SETX, TREM2, SNX5, TAF1, VLDLR, TGFA, SOST, SMARCB1, S100A9, TIMM23B, ZNF112, SUSD4, TENM1, SLC8A3, WAS, TGFB1I1, USP44, ZNF575, SLC39A14, TGFB2, VPS35, TUBE1, PPA2, RFK, SNX6, SHOC1, SUCLA2, SPP1, TNR, UBE2J1, ZNF134, SMARCD2, SIRPA, TRIM35, THRA, ZMYND11, ZNF274, SCIMP, SKIL, UBASH3B, YY1, UPRT

Column: peerj-13-20467-s006.xlsx-c5_go_v2023_2_Hs_symbols-Unnamed_1457
Genes (55): THRB, ZNF136, SOSTDC1, TIMM44, SKOR2, SFRP1, SOST, USP47, USP17L2, ZNF300, S1PR3, TMED4, TGFB1, TUBG1, ZNF577, TNXB, TGFB2, SOCS1, RASA1, SLC8B1, STK11, TRIM39, TTBK1, SLC39A5, ZAP70, VAMP3, STAT1, VSTM1, TGS1, ZNF366, WDFY1, SIAH1, SUCLG2, SYK, UBE2J1, PPARA, SMARCD3, VPS11, TREX1, TENM2, WNT9A, TAF15, SMARCC1, TPP1, SBDS, RSL1D1, RFT1, ZNF114, TGFB3, SFRP2, RAB35, SPRY3, SCN11A, SIRPB1, UBE2J2

Column: peerj-13-20467-s006.xlsx-c5_go_v2023_2_Hs_symbols-Unnamed_1458
Genes (55): STMP1, SLC9A1, RASSF2, TARBP2, UBE2K, SOX10, ZNF385A, UBE2L3, TTC3, ZNF578, TIMM50, TGFBRAP1, RAB20, TIE1, TPPP, SOCS2, SOX1, SPMAP2, ZBED2, WDR48, SULT1A1, VTCN1, SLC4A7, SCN2A, TGFB2, TRHDE, SIAH2, SCAI, TGFB3, SKP2, RSPH1, TENM3, SGCB, SPTBN4, SMARCE1, RGS2, SIRPG, VPS13A, SFRP5, SMARCC2, TOR1A, SYNCRIP, TMED5, ZNF117, TRPV1, TUBG2, USP26, VAMP4, SAA1, PPARD, NOAZFP, USP50, WNT9B, STAT3, ZNF140

Column: peerj-13-20467-s006.xlsx-c5_go_v2023_2_Hs_symbols-Unnamed_1459
Genes (53): SLAMF1, TRIB3, ZNF451, TIAM1, ZNF346, ZBED3, TLR9, TUBGCP2, RAB21, RIDA, ZNF12, STAT5B, XBP1, TGFBR1, TESK1, STOM, VTN, UBE2N, USP42, WDR76, VPS13B, SRCIN1, SDCBP, SMC1A, SOCS3, SGK1, SIK1, ZNF579, ZNF141, USP6NL, SULT1C3, SLC5A5, SAA2, THG1L, RTEL1, SYT11, SOX11, TMED6, TARDBP, SLC9A2, TRRAP, TPBG, SCARB1, TLR1, SIRT1, RASSF5, TTC36, PPARG, UBE2O, VAMP7, TPRN, SOX10, SMARCD1

Column: peerj-13-20467-s006.xlsx-c5_go_v2023_2_Hs_symbols-Unnamed_1460
Genes (54): SOCS4, TYSND1, ZNF580, ZNF536, TMBIM6, TGFBR2, SAA4, SIN3A, VPS13C, TSC22D1, SLC15A3, ZNF354A, SULT2A1, UBQLN1, ZBTB1, ZNF121, SH2B2, TASOR, UVRAG, XK, SDE2, TIMM10, TREM2, TGFB3, SLC9A3, SGMS1, SIRT3, SCG2, UBL4A, RAB22A, RASSF6, SOX13, TUBGCP3, ZNF148, TMED7, SMARCD2, SMC2, RTF2, TAB2, SLC6A4, TPM1, TRIM13, STOML2, USP9X, VWDE, SOX11, SRF, WFDC1, RIGI, TLR10, STAT6, PPARGC1A, VAPA, THRA

Column: peerj-13-20467-s006.xlsx-c5_go_v2023_2_Hs_symbols-Unnamed_1461
Genes (55): ZNF581, SOX17, VAPB, SIPA1, SCN11A, VWF, VPS16, WFS1, THBS1, SLC15A4, TIAM1, SLC9A4, SAMD9, TGFBR1, VAV1, ZNF169, UFD1, TGIF2, TRIM17, SOCS5, ZBTB16, ZNF385A, SDF2L1, TAB3, ZNF124, TMC1, TLR2, SMC3, TRAF6, ZNF592, SIRT4, RASSF7, RUNX1, SLC7A5, SOX12, UBL4B, TMED9, TSC22D3, UACA, RAB23, SMARCD3, SH3BP4, RMND1, USP9Y, SGSM3, XRN2, TASOR2, STPG1, TRIOBP, PPAT, SRGAP2, TUBGCP4, STAU2, SUPV3L1, TIMM10B

Column: peerj-13-20467-s006.xlsx-c5_go_v2023_2_Hs_symbols-Unnamed_1462
Genes (55): TRPA1, TSLP, THY1, ZNF397, VCP, ZNF653, TIMM13, TUBGCP5, UTF1, UBL5, STX17, SMARCE1, TGM2, SH2B1, SLC9A5, TBK1, SWAP70, SH3RF1, RAB24, STIM1, SOX14, RB1, SDHD, WNT16, YTHDF1, THBS4, SLC8A1, SAMHD1, SMC4, ZNF174, RNF139, TMC2, SIRT6, ZBTB46, ULBP1, WFIKKN1, TLR3, TICAM1, SCRIB, SOX2, ZBTB35, SOCS6, VPS18, RUNX2, TAF11, VAV2, UBA1, PPCDC, SIRT1, TRIM29, TMEM115, ZNF582, TRIM21, SRGAP2C, SLC18A3

Column: peerj-13-20467-s006.xlsx-c5_go_v2023_2_Hs_symbols-Unnamed_1463
Genes (54): RAB25, SOCS7, ZNF132, STXBP1, SMG6, ULBP2, TIAM1, ZNF583, YWHAE, FASTKD4, SEC16A, TIMM17A, STING1, RUNX3, TANK, TMEM130, SH2B2, SARM1, SLC9A6, PPCS, RNF14, SRRM4, SLC1A1, SIRT7, ZNF675, RB1CC1, SHC1, UTP14C, ZNF415, UBA3, WFIKKN2, SLC9A1, TIFA, TRIM22, TLR4, ZBTB7B, VPS25, SMC5, UBR5, TRIOBP, TUBGCP6, SCRT1, VCPIP1, THPO, SOX15, VAV3, TSPO, SYK, SOX30, TRPM1, TMC3, WNT4, SIRT2, ZNF175

Column: peerj-13-20467-s006.xlsx-c5_go_v2023_2_Hs_symbols-Unnamed_1464
Genes (54): SIRT7, VCP, TAP2, RUVBL1, SOD1, ZNF177, VKORC1, UBA52, TMEM132A, TMC4, SRRT, TRIP6, YWHAG, TIAM2, THY1, SLC1A3, RNF25, RAB26, ZC3H12A, SLAMF1, ZNRF3, SBNO2, ULBP3, VPS26A, ZNF584, STK11, TBX21, SNAI2, TWF1, SYN1, UBXN6, TLR5, SHH, SMC6, SLIT2, SOX17, ZNF133, TWIST1, WIF1, TRIM23, SLC9A7, SCRT2, RBCK1, TIMM17B, ZNF501, SEC61B, WNT5A, STYXL1, TIMM21, TRPM8, VCX, SH2B3, SOX4, PPIP5K1

Column: peerj-13-20467-s006.xlsx-c5_go_v2023_2_Hs_symbols-Unnamed_1465
Genes (55): TMC5, VKORC1L1, TIRAP, TRPV1, SUCLA2, PPIP5K2, SLIT3, TWIST2, VDR, TIE1, SCARA3, SLC20A1, WIPI1, WNT7A, SIX3, TRO, RUVBL2, UNC13D, YWHAH, SOX18, TRIM27, UBA6, ZC3H8, TMEM165, SNCA, VPS26B, SEH1L, ZNRF4, SH3BP1, STK25, SOX7, SHMT1, TARBP2, SLC9A8, ZNF180, RBM10, SMCR8, ZNF585A, SYN2, RAB27A, SLC10A1, TIAM1, ROCK1, TLR6, ZNF134, TIMM21, UCHL1, TLX2, TWF2, ZNF506, VDAC2, TCEAL1, SOD2, SRSF1, SCYL3

Column: peerj-13-20467-s006.xlsx-c5_go_v2023_2_Hs_symbols-Unnamed_1466
Genes (54): TIMM22, RAB27B, RXRA, TMEM167A, ZNF554, TMC6, TXNDC12, UCP1, TIGAR, TRIM32, TDRD1, WNT7B, SLC9A9, SLURP2, TK1, TARDBP, VPS26C, SHOC2, SLC11A1, SOX9, TRPV2, WNT1, TXNDC9, SH3BP4, ZC4H2, RBM25, TROAP, SCG2, TLR7, ZNF585B, VMA21, SORL1, ZDHHC21, SMG5, ZNF19, SS18L1, PPP1R3E, SYN3, SOX2, ZNF135, SLC24A1, STMP1, TIAM2, SND1, UNC93B1, UBA7, SUCLG1, SDC1, VEGFA, TMEM106B, SEL1L, SKA1, ROCK2, VDAC3

Column: peerj-13-20467-s006.xlsx-c5_go_v2023_2_Hs_symbols-Unnamed_1467
Genes (54): TRIM34, ZDHHC15, USP15, VMP1, SLC9B1, VDR, VPS25, TXNDC5, TIMM23, TAF1, TLN1, ZNF593, SSNA1, SHPK, TLCD3B, TLR8, SPEF1, TARM1, ZEB1, SUCLG2, SLX4, SMG6, STOML2, ZNF136, TDRD12, UCP2, PPP1R3G, TRPM7, TMEM167B, SOX21, SH3RF1, SDC2, RBM5, SCGB1A1, SLC24A2, RAB28, RPL10, SKA2, TMC7, SEL1L2, RXRB, TYROBP, ZNF586, SLC12A2, TMEM107, WNT10A, SOST, VPS28, TIRAP, TSC1, UBAC2, SNRPA, ZNF20, WRAP53

Column: peerj-13-20467-s006.xlsx-c5_go_v2023_2_Hs_symbols-Unnamed_1468
Genes (54): SH3RF2, RPL10A, TRPV4, ST8SIA2, TSHZ3, XBP1, SOSTDC1, ZNF202, SLC9B2, SMG7, SDC3, TIMM23B, RELA, VEGFA, UCP3, SUGCT, TK1, ZNF622, RAB29, SLC16A1, PPP2CA, SPG11, TXNIP, USP17L2, SLC2A10, VSIR, ZNF587, TMC8, SKA3, TMEM108, ZDHHC17, SIDT2, TLR9, UBAP1, VPS13A, TAOK1, TLR4, ZFP36, VPS29, RXRG, TASL, SELENOK, TMEM192, TRIM38, UBE2B, WNT10B, TLR2, SOX3, SMAD1, STOX1, SCIMP, ZNF138, SNRPB, TDRD5

Column: peerj-13-20467-s006.xlsx-c5_go_v2023_2_Hs_symbols-Unnamed_1469
Genes (54): SULT4A1, PPP4R3B, VTN, TK2, ZNF205, SALL1, STRA6, RAB2A, TSC1, SCN11A, VGF, SOX10, ZFP36L1, XCL1, TAOK2, SKIL, SNRPB2, TLR6, SH3RF3, ZEB1, ZNF14, TDRD6, UEVLD, RPL10L, TRIM5, TLR3, ZNF587B, TMEM214, SIGIRR, SELENON, SDC4, TAX1BP1, VPS33A, UBXN2B, TYRO3, ZNF641, TSPEAR, WNT11, STAP1, SLC2A2, TMCO1, SMAD2, RELT, TM2D1, VPS13C, SOX30, SMURF2, SLC17A7, TMEM138, SLC9C1, SPIN1, UBAP1L, TIMM29, USP18

Column: peerj-13-20467-s006.xlsx-c5_go_v2023_2_Hs_symbols-Unnamed_1470
Genes (53): SLC17A8, SIK2, SNRNP200, UFD1, TMEM17, PPT1, ZNF589, WARS1, SHANK2, TMEM123, TMEM230, RAB2B, SMAD3, REST, STAT3, TTBK1, SKP2, SELENOS, ZFP36L2, UBB, TKFC, TAOK3, ZNF140, ZNF655, SOX13, TM9SF4, SDCBP, VPS51, RPL11, SALL4, STX4, USP27X, SLC9D1, TBC1D20, ZNF217, SLC9C2, TDRD7, TIMM44, XDH, WNT16, SLC2A4, TLR4, ZFHX2, SPINK1, UGT8, VPS33B, SOX4, SUOX, SNRPD2, VIP, TRIM58, SCN9A, TSPAN32

Column: peerj-13-20467-s006.xlsx-c5_go_v2023_2_Hs_symbols-Unnamed_1471
Genes (54): RAB30, ZFPM1, SEMA3A, WASHC1, PPT2, WNT2, SLC18A3, RPL12, TLK1, SLITRK1, USP29, ZNF141, SLC35D4, TMC8, SUPV3L1, TBK1, SOX17, RET, UFM1, VPS35, SOX7, UBC, TDRD9, ZNF594, VPS52, SNX1, SDCCAG8, SIN3A, SNRNP40, SLC30A10, TRIM6, TTC36, VIPAS39, TMED10, ZFHX3, TTYH1, TMEM216, UBD, TLR9, ZNF692, SMAD4, TMEM63A, SLC16A1, XIAP, ZNF219, TAP1, SAMD1, ULK4, SHARPIN, STAU2, SCNN1B, TIMM50, SPP1, STXBP1

Column: peerj-13-20467-s006.xlsx-c5_go_v2023_2_Hs_symbols-Unnamed_1472
Genes (54): VMP1, SOX2, WNT2B, RETREG1, SLN, SQSTM1, TLX2, ZFYVE27, RAB31, ZNF771, VPS53, SOX8, TMEM63B, USH1C, ZFPM2, UBD, TTC8, USP38, XRCC1, RPL13, SMAD5, CDC50A, SNRPA1, SNX2, PPTC7, ZNF142, SLC25A31, UHMK1, TAP2, TLK2, STK11, ZNF595, SEMA4C, TMED10, SURF1, SUDS3, SELE, TIMM8A, WDR41, VPS35L, TRIM65, UBE2B, TMEM109, TBKBP1, TMEM231, SIPA1, SLC1A1, SCUBE1, SAMHD1, ZNF224, SLC30A8, TUBB1, TDRKH, SHC1

Column: peerj-13-20467-s006.xlsx-c5_go_v2023_2_Hs_symbols-Unnamed_1473
Genes (53): SOX30, PRG3, SLC25A5, SULF1, WDR81, SRC, TWSG1, RFFL, ZHX2, USP50, STK24, TUB, TRIM68, TBX21, TLX3, TIMM8B, UBE2M, USP33, WNT3, SENP3, CDC50B, TMEM120A, ZNF143, SAP130, VPS13A, SMAD1, UBE2A, SOX9, UMOD, SYNE2, ZNRF2, TENT2, VPS36, TLR2, SIRPA, SNX3, RPL13A, SHISA5, RAB32, VPS54, ZNF596, TMEM237, SNRPB, SCYL1, XRCC5, TMEM63C, SELENOK, SLC35B2, TARS1, ZNF239, ZFYVE27, SLC1A2, TMED2

Column: peerj-13-20467-s006.xlsx-c5_go_v2023_2_Hs_symbols-Unnamed_1474
Genes (53): UBE2B, TMEM100, SRD5A2, WDR91, STK25, RFK, SELL, TRIM71, SERINC3, VRK1, RAB33A, TMIGD2, WNT3A, SCYL3, ZNF146, VAMP3, ZIC3, TIMM9, SMAD6, TENT4A, TLR3, TARS2, TMEM144, SP1, SYNJ2BP, SULF2, VPS37A, PRKAA1, SLC26A8, SNRPB2, TMEM43, SHOC2, ZMIZ1, ZPR1, TMEM250, SLC25A22, SMAD4, TYK2, ZNF24, UVRAG, XRCC6, SAP30, UBE2Z, VPS13B, TMEM120A, SNX4, UNC93B1, TUBA1A, SOX9, SLC35H1, TBXA2R, SIRT1, ZNF597

Column: peerj-13-20467-s006.xlsx-c5_go_v2023_2_Hs_symbols-Unnamed_1475
Genes (54): ZNF248, TENT4B, VPS37B, UBE2C, TULP1, TLR4, SLC25A27, VRK2, UPF1, CRIPTO, TMIGD3, ZMPSTE24, ZZZ3, RFPL1, TRIM8, TYRO3, SMAD7, SELP, PRKAA2, TARS3, VPS54, SDHAF4, SLC38A9, SNRPD1, VAMP7, WNK1, WNT4, SERP1, SYDE1, SPAAR, TMEM45B, TLK1, SAP30L, RPL14, UBQLN1, SLC39A5, SNX9, UXT, RAB33B, TMEM150C, ZMIZ1, SIRT2, CDC50A, STMN1, SP100, SIAH1, ZNF599, YBX3, SMAD5, TMEM119, SREBF1, TACO1, ZNF148, TMEM120B

Column: peerj-13-20467-s006.xlsx-c5_go_v2023_2_Hs_symbols-Unnamed_1476
Genes (52): TBCK, SPART, ZNF600, TRIR, TMEM50B, SRF, VTI1A, TENT5A, SELPLG, SMAP1, WASHC5, SIK3, YEATS4, UBASH3B, TLR2, TMEM163, ZNF16, RGCC, TAFAZZIN, SYK, SMAD9, PRKAB1, VASP, TMEM131L, STMN2, SORBS1, SP3, SLC39A10, UCN, VAMP8, TMEM67, SIX1, ZNF25, SNRPD2, TNFRSF10A, SLC6A4, TMEM126A, SERP2, WNT11, VPS37C, ZNF154, WNT5A, SEC14L1, UBE2D1, RPL15, TLR6, SATB1, RAB34, TULP2, SLC25A31, ZMYND8, UPF2

Column: peerj-13-20467-s006.xlsx-c5_go_v2023_2_Hs_symbols-Unnamed_1477
Genes (52): SP7, SORL1, VPS37D, SLC25A4, UCP2, SLC10A1, PRKAB2, STMN3, SATB2, SRGN, ZNF253, SERPINB3, USE1, WNT5B, TMEM59, TAMM41, WBP2NL, TMEM165, SLF1, SMARCA4, RGL2, TMEM176A, TENT5B, RAB35, ZNF605, UMOD, TUSC3, ZNF155, TMEM126B, TNFRSF10B, YES1, ZNF212, RPL17, SEH1L, SYNDIG1, VTI1B, SLC39A14, TMEM80, TF, SNRPD3, TLR7, TLR4, UBE2D2, VAV1, VCP, TBK1, SPI1, ZNF219, SIPA1, WNT5A, SEMA3A, TRNT1

Column: peerj-13-20467-s006.xlsx-c5_go_v2023_2_Hs_symbols-Unnamed_1478
Genes (53): SEMA3B, TSC1, SMARCB1, SRI, WDR19, SLC25A5, RGN, SLC10A3, TMEM170A, VPS39, TACR1, SLF2, ZNF304, PRKACA, SERPINB6, RAB36, TNC, SELE, SCRT2, SNRPE, SPINK1, TLR8, STMN4, TM7SF3, UFL1, TYMP, WNT6, TMEM176B, WRAP53, TANGO2, SORT1, TMEM175, TCP1, VIL1, SIPA1L1, YJU2, ZNF157, SPAG8, RPL18, TFAP4, UBE2D3, TMEM59L, ZNF296, WASL, TENT5C, ZNF606, VAV2, TNFRSF10C, ZNF254, UNC13D, USO1, SLC44A2, SMARCC1

Column: peerj-13-20467-s006.xlsx-c5_go_v2023_2_Hs_symbols-Unnamed_1479
Genes (52): SLFN11, SMC1A, SLC25A6, SPDEF, SSH1, VILL, TSC2, TENT5D, WNT7A, TMEM79, UBE2D4, TMEM186, TLR9, SLC35D4, SEMA3C, SELENOK, ZNF607, SNRPF, TM9SF4, VPS41, SCX, SLC11A1, SLC46A2, SERPINF2, WRN, TFEB, SPINK5, RAB37, SMDT1, USP17L2, WDR11, ZNF335, ZNF16, RHBDD1, UFM1, TARDBP, YTHDF2, TNFRSF10D, TACR2, RPL18A, WDR33, SOX10, VAV3, TMEM178A, STMND1, TNFRSF21, TYR, UNC5D, TDG, PRKAG1, ZNF256, SIPA1L2

Column: peerj-13-20467-s006.xlsx-c5_go_v2023_2_Hs_symbols-Unnamed_1480
Genes (52): WNT7B, WWTR1, SMO, TMEM87A, YTHDF3, TMED2, SMOC2, SLC26A5, SNRPG, SLC12A2, TARS2, USP36, ZNF160, TERF2, SLC4A8, STRAP, SEMA3D, RHOA, VMA12, SESN1, UMODL1, TMCO1, TNFRSF11A, ZNF263, VCAM1, CDC50A, WDR48, TNIK, SELENOS, SIPA1L3, SPI1, ZNF610, TFRC, RAB38, SLX4, TACR3, TDRD12, UTRN, WDR81, ZNF365, VPS45, TSG101, UBE2E1, SDR16C5, SOX14, TMEM182, RPL19, PRKAG2, UBA5, VIM, SPN, SST

Column: peerj-13-20467-s006.xlsx-c5_go_v2023_2_Hs_symbols-Unnamed_1481
Genes (51): WDR83OS, VPS4A, VAMP3, RPL21, VEGFA, SSTR3, TNN, XCL1, TNFRSF11B, UBA6, ZNF611, RAB39A, SOX15, TMEM223, SNAPIN, TMEM87B, STRC, TMEM37, USP7, TGFB1, WDR77, SLC26A6, SPIB, TAX1BP1, SESN2, ZNF488, TSPO, SLC7A10, TMEM102, ZNF165, SPP1, WNT8A, SLC12A3, ZNF521, TAFA3, ZNF266, SMPD3, TDRD9, TMEM53, RHOB, TERT, PRKAG3, TMCO6, SEC13, UBE2G1, SMARCA2, SELP, YWHAZ, UNC13B, SIRPA, SEMA3E

Column: peerj-13-20467-s006.xlsx-c5_go_v2023_2_Hs_symbols-Unnamed_1482
Genes (52): TNR, SEMA3F, ZNF613, YY1, TEC, TMEM242, VAV1, TH, TMEM64, FASTKD4, RHOT1, SMURF1, VPS4B, ZNF675, TST, ZNF268, SPIC, TMEM119, SLC2A2, TMF1, SESN3, RPL22, SEH1L, SEMA7A, SLC8A2, TNFRSF13B, UNC5B, TMEM38A, SIRT1, ZNF169, UBR3, SMARCA4, WFS1, SNCA, SNRPN, PRKAR2B, RAB39B, XCL2, SPRED1, SSTR5, USP9X, TMED1, TET1, WEE2, SLC12A6, UBE2G2, VEGFB, WNT8B, ZNF536, STRN, TANK, SOX9

Column: peerj-13-20467-s006.xlsx-c5_go_v2023_2_Hs_symbols-Unnamed_1483
Genes (53): SNW1, SELENOO, TMEM38B, SETD1A, RAB3A, TNF, SMURF2, PRKCB, VEGFC, SNX10, ZNF17, SIRT3, SPRED2, SEMA3G, UCHL1, TNXB, TTC5, WNT9A, ZBP1, TCAIM, SLC12A7, SLC8A3, TEX15, SLC30A1, TMED10, TNFRSF13C, SPIN1, XDH, RHOT2, WFDC2, RPL22L1, VPS54, ZNF274, STAB1, VPS50, STX1B, TMEM35A, VAV3, UXT, TMEM98, SEMG1, UNC5C, TNFRSF10A, TAPT1, SMARCA5, SP3, THBD, UBE2H, WIPI1, TEK, ZNF683, ZNF609, ZNF614

Column: peerj-13-20467-s006.xlsx-c5_go_v2023_2_Hs_symbols-Unnamed_1484
Genes (53): WNT9B, TUT1, TNFRSF1A, VEGFD, TMED2, SEMG2, TFAP2C, RPL23, TNF, TENT2, SPP1, ZNF281, PRKCE, VPS51, ZBTB7B, XIAP, SLC9A1, RAB3B, SPRED3, SMARCAD1, SKIL, TMEM70, SETD2, STAC3, WLS, ZNF804A, TOGARAM1, SEMA4A, SEPTIN2, SLC30A3, VAMP2, SMYD3, ZNF615, VCAM1, THOC1, WAS, ZNF174, SPARC, ZPR1, WIPF3, TMEM63A, TNFRSF14, SLC13A2, UNG, STX3, TBC1D24, SOAT1, RICTOR, TNFRSF10A, TCHP, SNX4, UCN, UBE2I

Column: peerj-13-20467-s006.xlsx-c5_go_v2023_2_Hs_symbols-Unnamed_1485
Genes (52): ZC3H12A, STXBP1, ZZZ3, XBP1, VAMP3, SMAD2, WASF1, SQSTM1, TFAP4, SOAT2, SEPTIN6, ZNF282, ZPR1, TMEM9, TNFRSF17, SEMA4B, SMARCB1, SENP7, SLA, TENT4A, TNFRSF10B, SPARCL1, THOC2, UBE2J1, XRCC1, WNT2B, TMEM63B, URI1, TMED3, VNN1, SNAI2, SLC13A5, PRKG1, TUT4, ZNF175, RPL23A, SLC30A6, VCAN, TBK1, TOP2B, RAB3C, SETD7, STAU1, RIPK1, TNFAIP6, ZNF616, TNKS, SPRY1, XCL1, SOCS1, VPS52, UGT2A1

Column: peerj-13-20467-s006.xlsx-c5_go_v2023_2_Hs_symbols-Unnamed_1486
Genes (52): ZNF177, ZNF296, VCL, XCL2, RIPK2, TMEM63C, SOD1, WASF2, WNT3, SOCS2, SEPTIN7, UBE2J2, ZSWIM6, TOR1A, SPRY2, SLC1A1, RAB3D, SRA1, ZNF619, RPL24, SMAD3, STAU2, TUT7, SETMAR, VSIG4, PRKG2, TNFRSF11A, SPAST, UNC119, SMARCC1, VAMP4, TBX2, ZCCHC3, USP15, STYXL1, SEMA4C, XK, TMED4, SLA2, SNCA, TNFRSF11B, SERINC3, SLC30A8, XRCC4, TNFRSF18, THOC3, TDRKH, TEP1, TMOD1, VPS53, TNKS2, TGFB1

Column: peerj-13-20467-s006.xlsx-c5_go_v2023_2_Hs_symbols-Unnamed_1487
Genes (51): VAMP7, SEMA4D, THOC5, SPRY3, TEFM, XXYLT1, VPS54, TMSB4X, WASF3, TNRC6A, PRKN, SET, SNW1, SLAMF1, ZNF620, SMARCC2, SETX, SRCAP, SPATA2, XRCC5, TBX20, VSIR, TGFB2, TMED5, TNFRSF19, ZNF18, SOCS3, USP17L1, WNT4, TNFRSF14, VEGFA, RAB40A, SOD2, YARS1, UNC13B, SERINC5, SLC31A2, SMAD4, TWIST1, RIPK3, TNFRSF1A, STK11, RPL26, UBE2K, ZNF3, TOX, SUFU, ZCWPW1, TESK1, SLC1A2, TMOD2

Column: peerj-13-20467-s006.xlsx-c5_go_v2023_2_Hs_symbols-Unnamed_1488
Genes (49): RMDN3, SMARCD1, TESK2, XYLT1, XRCC6, SOCS4, VAPA, TNFRSF18, TBX21, SERPINA1, TERT, SF3B3, SLC1A3, SREBF1, RPL26L1, YES1, VPS8, ZDHHC1, SEMA4F, AFG2A, UBE2L3, TPBG, SULT4A1, TOM1L1, SLC20A1, ZNF180, SNX25, TMED6, WNT5A, SLC34A1, THOC6, ZNF621, ZNF304, TNFRSF1B, SPRY4, TGFB3, USH1C, TYMP, RAB40AL, TMOD3, STK3, PRMT3, TNF, VEZT, VTCN1, TNFRSF1A, SETD1A, USP17L10, SORL1

Column: peerj-13-20467-s006.xlsx-c5_go_v2023_2_Hs_symbols-Unnamed_1489
Genes (50): SF3B5, TYSND1, TMOD4, WAS, RNF122, THOC7, TOMM20, USP17L11, TBX5, YWHAB, SUN1, ZNF623, ZNF181, SERPINA3, USH1G, RPL27, TNFRSF1B, SLC24A4, PRODH, SEMA4G, SLC22A12, SPX, SETD1B, ZNF318, SREBF2, STK4, SOCS5, TEX14, VIT, UBE2L5, SNX5, AFG2B, SLC35D3, TNFRSF21, VAPB, RAB40B, YIF1A, YWHAG, TNFRSF1A, WNT7A, TEX10, TGIF1, ZDHHC11, SMARCA4, TP73, SOS1, TMED7, SMARCD2, TPGS1, VPS9D1

Column: peerj-13-20467-s006.xlsx-c5_go_v2023_2_Hs_symbols-Unnamed_1490
Genes (50): UBE2L6, SUN2, TGFBR1, SRF, SMARCB1, SOCS6, TMED9, SNX6, TNFSF11, TOMM20L, ZNF337, STRN, THRSP, SERPINB4, WNT9B, ZNF624, USH2A, TPM1, RAB40C, UBA5, SEMA5A, WASL, YWHAG, SFN, TBXA2R, WASHC1, VMP1, TFAM, SPI1, SOS2, USP17L12, VCP, SRC, RPL27A, YWHAH, THBS1, VSNL1, ZDHHC12, PRODH2, SLC35F6, SMARCD3, ZNF182, SLC23A2, RNF130, TNFRSF25, TPP1, SETD2, YIF1B, TMSB10, SLC30A10

Column: peerj-13-20467-s006.xlsx-c5_go_v2023_2_Hs_symbols-Unnamed_1491
Genes (51): ZNF625, RAB41, USP53, SPP1, WASHC2A, TMEM115, SLC35B2, SERPINB9, ZDHHC18, RNF144B, PROX1, WDFY1, VNN1, RPL28, ZNF343, UBE2N, SOX4, SETD3, ZAP70, UBQLN1, SFPQ, USP17L13, SOCS7, TMSB15A, ZNF184, TICAM1, SUZ12, SRMS, TGFBR2, TFAP2C, SEMA5B, VTA1, TPPP, SOCS1, WT1, STX11, VDAC2, YIPF1, TBXAS1, THOC1, SLC38A1, SMARCE1, SMCR8, SLC24A4, TNFSF14, TPRN, SRSF1, ZC3H15, TNFSF15, TNFRSF4, TOMM22

Column: peerj-13-20467-s006.xlsx-c5_go_v2023_2_Hs_symbols-Unnamed_1492
Genes (49): ZNF189, VTI1A, RAB42, ZDHHC5, THRAP3, SOCS2, SRY, VPS33B, IFT54, SSTR4, TNFSF18, ZNF345, VIPAS39, SETD5, TICAM2, RPL29, VAX2, SOS1, USP17L15, ZNF626, STX19, SFR1, SLC38A9, SVBP, TOMM40, SEMA6A, ZBTB16, WASHC2C, SLC25A12, UBE2R2, TPST1, RNF152, SLC38A2, TMEM129, SERPINE1, TFAP4, UBQLN2, SMO, TMSB15B, TCF7L2, ZFP36, THG1L, YIPF2, SOX9, WDR41, SPTA1, SMC1A, PRPS1, TNFRSF6B

Column: peerj-13-20467-s006.xlsx-c5_go_v2023_2_Hs_symbols-Unnamed_1493
Genes (51): SFRP1, SMOC2, ZNF19, YIPF4, TMSB15C, SYN1, ZNF350, UBQLN4, USP17L17, RPL3, TNFRSF8, SETD7, WASHC3, VTI1B, RAB43, TNFSF4, THRAP3, ZNF627, SS18, SERPINF2, TFB1M, ZFP91, TNIK, TOMM40L, TEAD4, SLC25A13, XRCC2, RNF157, TRAK1, SLC39A8, SP3, SOCS3, TIFA, TMEM132A, TIA1, TPST2, ZFP36, ST6GAL1, VSIG10, ZDHHC17, VDAC1, SPCS1, SMC1B, VPS11, SEMA6B, SPTAN1, UBE2S, PRPS1L1, STX1A, SLC38A3, WNK1

Column: peerj-13-20467-s006.xlsx-c5_go_v2023_2_Hs_symbols-Unnamed_1494
Genes (51): SMURF2, XRN2, UBE2W, STAMBP, SPATA7, TFB2M, ZFYVE28, TIE1, TOMM7, SMC2, ZMPSTE24, SS18L1, VPS13A, SEMA6C, VTN, TPTE2, RPL30, RAB44, WASHC4, SLC25A23, SLC44A2, SETDB1, TIFAB, SPCS2, USP17L18, PRPS2, TEK, ZNF354B, UBXN2A, WNT10B, SFRP2, ZNF628, SERPING1, TRAPPC14, TNK1, SOCS5, TIAL1, ZNF195, TMEM147, VIP, SPTB, SLC43A1, RNF183, TMSB4X, TNFRSF9, TNFSF9, VSIG10L2, STX1B, SYNE1, YIPF5, ZNRF3

Column: peerj-13-20467-s006.xlsx-c5_go_v2023_2_Hs_symbols-Unnamed_1495
Genes (51): STX2, WASHC5, WAS, TRAF3IP3, TIGIT, TGM2, SEMA6D, SETDB2, SPTBN1, TENM4, TOMM70, YIPF6, SLC43A2, TNK2, YBX2, PRPSAP1, VPS13B, ZMYND11, TPRA1, UBXN2B, SGF29, UBE2Z, TMSB4Y, TMEM167A, ZNF197, SLC25A24, USP17L19, SLC8A2, WNT3A, SYNE2, TNN, SPCS3, RAB4A, MTCL2, VLDLR, ZP3, VSIG4, ZGPAT, SPI1, STAP1, TIMM44, RNF186, ZNF629, SMC3, TIRAP, SNAP25, RPL31, ZNF366, SS18L2, TRAPPC4, SETD2

Column: peerj-13-20467-s006.xlsx-c5_go_v2023_2_Hs_symbols-Unnamed_1496
Genes (51): TK1, SPTBN2, TH, SPG7, ZNF398, ZNF365, VN1R1, STAT1, YBX3, TRAPPC1, SSBP2, SLC25A33, RAB4B, SGK1, STX3, SNCA, TRAM1, VSIR, VPS13C, ZNF16, TPCN1, RNF216, CDC50A, SYNGAP1, TNKS, WASL, UBXN6, ZNF630, SPNS1, SORBS1, SEMA7A, SMC4, WASF1, TREM2, SLC4A8, USP17L2, PRPSAP2, TIPARP, UBE3A, WNT5A, TNR, ZNF2, SLC9A1, RPL32, ZPR1, TENT5A, TKFC, TNF, SETD4, YIPF7, SETMAR

Column: peerj-13-20467-s006.xlsx-c5_go_v2023_2_Hs_symbols-Unnamed_1497
Genes (49): ZNF639, SSBP3, ZNF20, SLC26A3, SEMG1, UBE3B, TRIM32, YTHDC1, ZNF622, WASF2, TLR1, SPOP, RAB5A, CDC50B, ZNF404, ZNF385A, UCHL1, SYT1, TNFAIP1, RNF34, VPS13D, WDPCP, TNXB, USP17L20, TK2, VTCN1, TERT, SGTA, TPCN2, SPNS2, XBP1, THEM4, TRAPPC10, TIRAP, TREM1, SMC5, SORL1, SLIT2, SLC51B, STX4, STAT2, SETD6, SETSIP, RPL34, PRTFDC1, CNOT12, SPTBN4, ZC3H12A, SNW1

Column: peerj-13-20467-s006.xlsx-c5_go_v2023_2_Hs_symbols-Unnamed_1498
Genes (48): STXBP1, RPL35, SMAD4, VPS16, TNFSF18, USP17L21, ZNF641, TNNI3K, ZDHHC1, YTHDC2, TMEM9, SPOPL, ZNF202, TOB1, WDR1, VN1R2, SEMG2, STAT3, VTN, PRXL2B, RAB5B, SETX, TRIM46, TRAPPC11, THEM5, SH2D3A, ZNF418, SORT1, TKFC, SNX4, TESC, UFC1, TLR10, XCL1, SMC6, SPTBN5, ZNF675, SFPQ, TLE5, TRAM1, SPP1, UBE3C, SLC26A5, SSBP4, ZNF622, SLC6A1, TREM2, RNF41

Column: peerj-13-20467-s006.xlsx-c5_go_v2023_2_Hs_symbols-Unnamed_1499
Genes (48): SH2D3C, SEPTIN14, SNX5, TRAPPC12, YTHDF2, TREML1, XCL2, PRXL2C, UBE3D, USP17L22, ZNF675, SLC6A4, SLC26A6, TOLLIP, TLR2, SMAD6, WDR47, ST18, TOB2, SF3B1, TNF, STXBP2, SMIM22, RNPS1, UFL1, TOGARAM1, ZNF423, SPPL2C, VPS18, ZNF644, VN1R3, THG1L, TLK1, VWA2, RPL35A, TESPA1, TLR4, SQSTM1, SPSB1, SFTPD, TRIM67, ZNF205, STAT6, ZDHHC11, SYT17, SOS1, RAB5C, TRAM1L1

Column: peerj-13-20467-s006.xlsx-c5_go_v2023_2_Hs_symbols-Unnamed_1500
Genes (49): STXBP3, VN1R4, STK11, ZNF208, ROBO2, SEPTIN4, SRC, THOP1, TP53, SH2D1A, SPRR2A, TRAM2, TRIO, VPS25, WDR62, TNFAIP3, ZNF425, ZNF646, USP17L24, SMOC2, SOS2, ZNFX1, SF3B3, RAB6A, SPSB2, TLR6, TREML2, TOMM70, UFM1, TLR3, SOD1, TET1, WASHC1, UBE4A, VWC2, SLC6A9, SYT2, XG, RPL36, TRAPPC13, SH3GLB1, YTHDF3, TOM1L1, PSAT1, TLK2, SMAD7, SLC27A1, STAT1, ZDHHC12

Column: peerj-13-20467-s006.xlsx-c5_go_v2023_2_Hs_symbols-Unnamed_1501
Genes (49): SORBS1, TF, TLR4, WDR73, SF3B5, SH3RF1, TRAPPC14, SPTA1, TLR8, TP53BP1, SOST, SERPINB3, TOP1, SREBF1, SPSB3, RAB6B, ZDHHC14, UGT1A1, SLC27A4, SH2D1B, VWF, TNKS, ZNF648, STXBP4, VPS26A, TICAM1, PSEN1, UBE4B, USP17L3, SMPD3, TRARG1, SYT3, VPS35, ZNF431, YY1, ROCK1, STAT2, STK3, SLC7A11, SMCR8, TOX, ZNF211, WASHC2A, RPL36A, ZNHIT1, TREML4, TM7SF2, XIAP, TRIOBP

Column: peerj-13-20467-s006.xlsx-c5_go_v2023_2_Hs_symbols-Unnamed_1502
Genes (46): VPS26B, SPSB4, PSPH, TFAP2A, RAB6C, TNPO1, TLR5, WEE1, TRDN, TNIK, RPL36AL, SERPINE1, ZNRF1, STK38, TRIP11, SORBS3, XRCC5, SRF, SFPQ, SMPD1, SYT4, USP17L4, TIGAR, TP53, SPX, SLC29A1, ZDHHC16, VPS54, UBL4A, SLC7A5, TMBIM6, SH3RF2, TP63, ZAN, TRAPPC2, SND1, UGT1A4, ZNF436, SHARPIN, STXBP5, RPL10, ZNF649, STAT3, SOSTDC1, WASHC2C, ZNF212

Column: peerj-13-20467-s006.xlsx-c5_go_v2023_2_Hs_symbols-Unnamed_1503
Genes (49): SH3RF3, TRPC5, TNPO2, VPS26C, VSX1, WDPCP, SQSTM1, ZNF439, WASHC3, SERPINE2, SLC8A1, RAB6D, SFR1, TREM2, TIMM10, RPL11, TMEM98, SZT2, SMYD2, STAT4, TP53RK, TNK1, SORL1, ZNF655, USP17L5, ZDHHC2, SHC1, TP53INP1, PTAFR, TLR6, XRCC6, ZAR1, WHAMM, RPL37, SPTLC1, SLC2A1, SOX10, SRP19, STK4, ULK1, ZNRF4, SUCNR1, TRHR, UBL7, SNX18, TRAPPC2B, TP73, TFRC, ZNF213

Column: peerj-13-20467-s006.xlsx-c5_go_v2023_2_Hs_symbols-Unnamed_1504
Genes (48): TLR7, TIMM10B, YES1, ZNF214, SERPINF1, RPL37A, TMF1, SOX11, ZDHHC20, WHAMM, SGF29, TP63, WIPF1, PTGDR, VPS28, WASHC4, TGFB1, STAT5A, TRAPPC2L, TNPO3, ZNF658, SRP54, TRIM5, SLC2A2, SULF1, TPPP, TPD52L1, STMN1, TAFA1, ZNF440, TRIB3, TRPM2, SRC, ZAR1L, ZP3, SLC8B1, SHFL, ULK2, SPTLC2, UBQLN1, SNX33, TNK2, RPL26, SNAI1, SOS1, VSX2, RAB7A, SHISA5

Column: peerj-13-20467-s006.xlsx-c5_go_v2023_2_Hs_symbols-Unnamed_1505
Genes (46): TNNI3K, TGFB1I1, SLC9A1, ZNF451, STMN3, SPTLC3, SGO1, TPK1, VPS29, TIMM13, ULK3, UBQLN2, TRIM37, SNX9, TPPP2, USP17L7, TAFA3, SLC2A4, SOS2, SHLD1, SRP68, RAB7B, TLR8, ZBTB16, VTI1A, PTGDS, TRPV2, YTHDF1, STAT5B, WASHC5, RPS27L, TRPV1, ZDHHC22, SOX2, TOM1, SNAI2, TP73, SHMT2, TRAPPC3, SREBF2, ZNF215, SULF2, WIPF3, TMSB4X, WNK1, SETD2

Column: peerj-13-20467-s006.xlsx-c5_go_v2023_2_Hs_symbols-Unnamed_1506
Genes (47): PTGES, STAT6, SLC9B2, STRADB, WASL, WNT11, TOM1L1, SOD1, SOX11, ZNF217, SV2A, TRPV4, UBQLN3, TIMM17A, RPS3, TAL1, TPPP3, WNT1, ZDHHC4, SPTSSA, USP17L8, SFRP1, ZCWPW1, ZNF469, TRAPPC3L, UMOD, YTHDF2, TPX2, RAB8A, ZNF66, TOP1, SLC2A5, TGFB2, SGO2, SRF, TLR9, SON, SOX30, TRPA1, TNF, TPH1, WASF3, SHPK, RPL38, SRP72, SHLD2, VPS33A

Column: peerj-13-20467-s006.xlsx-c5_go_v2023_2_Hs_symbols-Unnamed_1507
Genes (48): TGFB3, TOP2A, WDR1, WNT10B, UBQLN4, ZDHHC6, VPS33B, STRAP, TRPC1, SRP9, SLC2A8, PTGES2, SLMAP, RAB8B, SFRP2, ZNF660, ZNF487, SPTSSB, TIMM17B, SHLD1, USP27X, TSC1, YTHDF3, SV2B, STH, SHLD3, TRAPPC4, TANC2, ZNF219, SOX5, SOD2, TOM1L2, TRAF2, TMED1, TRAF6, TNFAIP3, SIGIRR, WDR11, UNG, SOX2, ZDBF2, SRI, RPS3A, TPR, SOX15, RPL39, TSHR, WNT3A

Column: peerj-13-20467-s006.xlsx-c5_go_v2023_2_Hs_symbols-Unnamed_1508
Genes (48): SLC30A10, TMEM106A, ZNF22, TIMM21, SHLD2, ZDHHC9, STRN3, YWHAZ, TRAPPC5, WNT4, TRAK1, SOX6, RPS6, TSC22D4, UPB1, TPX2, PTGES3, SSTR5, TSPAN12, TRPC3, TOP2B, WDR19, VPS35, SFTPD, SRPRA, RPL39L, SORBS3, IFT54, SHPRH, TGFBR1, WDR41, SRCAP, SIGLEC1, SLN, RAB9A, TOMM20, ZNF662, WNT3A, SOX2, TAOK1, UBQLNL, SOX4, USP36, ZNF488, STING1, ZFP41, TNFRSF21, SV2C

Column: peerj-13-20467-s006.xlsx-c5_go_v2023_2_Hs_symbols-Unnamed_1509
Genes (45): SOX9, SRRT, TNFSF4, TRAF4, ZFP42, WRAP73, WDR44, ZNF491, TAOK2, TREM2, TOMM20L, STUB1, WNT4, TSPO, ZNF221, TRAPPC6A, TSGA10IP, TRPC4, UBR1, TIMM22, SORL1, ST6GALNAC1, TOR1A, TMEM126A, SIN3A, TRABD2A, RPS6KA1, VPS35L, STK16, TGFBR2, SYAP1, SLC30A8, RAB9B, SIGLEC10, UPF1, WDR36, SMAD3, ZFAND2B, ZAP70, ZNF664, SGK1, SHLD3, SRRM1, USP42, PTGIS

Column: peerj-13-20467-s006.xlsx-c5_go_v2023_2_Hs_symbols-Unnamed_1510
Genes (48): SP1, SMAD4, SSBP1, RPS6KA2, SUB1, CNOT12, SRRM2, SGK3, TGFBR3, SPAG5, TRIB1, ZNF665, RABL2A, USP47, ZFP57, WDR54, TYRO3, TRPC4AP, ZFYVE1, STYXL2, SYBU, WDR47, ZNF503, SLC34A1, TIMM23, TRAPPC6B, SIGLEC16, TOR1B, SPAG9, UBR2, STAT1, UPF2, PTGR1, TMEM229B, TSKU, SIPA1, TRAF6, SOS1, ZBP1, RPL3L, TOMM22, TRABD2B, ZNF222, VPS36, SHOC1, WTIP, TAOK3, WNT5A

Column: peerj-13-20467-s006.xlsx-c5_go_v2023_2_Hs_symbols-Unnamed_1511
Genes (48): RABL2B, SRSF1, SOS2, WNT7B, UNC5A, TOMM34, WFS1, XIRP1, SYK, VPS37A, TRIB2, SUPT16H, TMEM255A, ZNF512B, TNP1, ZNF667, PTGR2, TBC1D23, SGPL1, UTP11, SHOX, UBR3, UPF3A, TRAF1, TOR2A, WDR81, SMAP1, SSRP1, STAT3, SIN3A, SP7, TIMM23B, SLC38A2, SUDS3, ZNF223, ZBTB1, SPATC1L, SPAG8, RPS6KA3, TRPC5, TREM2, ZFPM2, TRAPPC8, TGM2, TSPAN2, RPL4, ZFYVE27, SIRPA

Column: peerj-13-20467-s006.xlsx-c5_go_v2023_2_Hs_symbols-Unnamed_1512
Genes (48): STAB1, PTGR3, RABL3, TMEM33, TRPC6, UNC5B, ZFX, XBP1, WHRN, SUPT20H, SMCR8, VCP, RPS6KB1, SHOX2, TOR3A, SIRT1, TSPO, TOMM40, TRAPPC9, ZBTB12, SPAAR, SYN1, SS18, TRIB1, ZMPSTE24, STAT5B, ZNF668, SPAST, TNRC6A, RPL41, XIRP2, SLC38A9, TIMM29, UPF3B, SPHK1, WDR91, UBR4, ZNF529, TBC1D24, ZNF224, SH3BP1, THBD, TRIB3, TRAF2, SIRPA, VPS37B, SUFU, SOX11
